Source: Rummagene, which extracts columns of genes from supplementary tables. Genes are given as human symbols even where the study used another organism, and not in the table's order.

Genes (11): ADAMTS13 C3 CFB CFHR5 CFI DGKE G6PD MMACHC PLG THBD WT1
Column: mmc1.docx-0-CFH

Paper: PMC12570182
